Paper: PMC7405822 (part 2 of 2)
Gene lists read by software from the paper's tables and supplementary files (Rummagene). Names were converted to human gene symbols, whatever the organism studied; row order is not kept.

Column: mmc4.xlsx-Fig4A_S3E-Unnamed_7
Genes (1246): AAMP, ABCC3, ABI3, ABTB1, ACAP2, ACP2, ACRBP, ACSL1, ACTN1, ADA, ADAMTSL4, ADAR, ADCY7, ADD3, ADGRE2, ADGRE5, ADIPOR1, ADISSP, ADM, AGTRAP, AHCYL1, AHR, AHSP, AKAP19, AKIRIN1, AKR1A1, ALAS2, ALDH1A1, ALDH2, ALOX12, ALOX5AP, ANAPC16, ANKRD28, ANP32A, ANPEP, AOAH, AP1S2, AP2A1, APEX1, APOBEC3A, APOBEC3C, APOBEC3G, APOL3, APOL6, APP, AQP9, ARAP2, AREG, ARF3, ARF5, ARF6, ARHGAP27, ARHGAP6, ARHGAP9, ARHGEF10L, ARHGEF12, ARID3A, ARL2BP, ARL4C, ARL6IP5, ARLN, ARPC3, ARPC4, ARPIN, ARRB1, ASGR1, ASPH, ATG3, ATM, ATP13A3, ATP1A1, ATP1B3, ATP2A3, ATP2B1, ATP5F1A, ATP5F1B, ATP5MG, ATP6AP2, ATP6V1A, ATP6V1B2, ATP6V1G1, B3GNT5, B4GALT5, BACH1, BASP1, BCL2L1, BCL3, BEX3, BHLHE40, BICD2, BIN2, BIRC2, BIRC3, BLOC1S6, BLVRA, BNIP3L, BRK1, BSDC1, BSG, BST2, BTF3, BTG2, BTN3A2, C12orf57, C1QA, C1QB, C1QC, C3AR1, C9orf72, C9orf78, CA1, CAB39, CACNA2D3, CALCOCO2, CALHM6, CALM2, CALM3, CALR, CAMK1, CAMK1D, CAMKK2, CAMTA1, CANX, CAPG, CAPN1, CAPZA1, CARD16, CARD8, CASP1, CASP5, CAST, CAT, CAVIN2, CBFA2T3, CBL, CCDC200, CCDC71L, CCL2, CCL3, CCL3L3, CCL5, CCL7, CCND3, CCNY, CCR2, CCT4, CCT6A, CCT8, CD163, CD164, CD1D, CD226, CD300A, CD300E, CD300LB, CD300LF, CD302, CD33, CD36, CD37, CD4, CD46, CD47, CD48, CD52, CD58, CD79B, CD82, CD83, CD86, CD9, CDA, CDC37, CDC42EP3, CDH23, CDKN1A, CDKN1C, CDKN2D, CEBPA, CELF1, CERS2, CFD, CFP, CHCHD10, CHMP5, CHSY1, CHTF8, CIAO2A, CIB1, CIDEB, CITED2, CKAP4, CLEC12A, CLEC1B, CLEC2B, CLEC4E, CLU, CMAS, CMIP, CMPK2, CMTM3, CMTM5, CNBP, CNIH4, CNOT7, CNOT8, CNP, CNPY3, COMMD6, COPA, COPE, CORO1A, COX4I1, COX7C, CPNE1, CPPED1, CPVL, CR1, CREB1, CREB5, CREG1, CRISPLD2, CROCC, CRTAP, CRYBG1, CSDE1, CSF1, CSF1R, CSF3R, CSK, CSRNP1, CSTA, CTDNEP1, CTDSP2, CTDSPL, CTSA, CTSC, CTSD, CTSH, CTSL, CTSO, CTSZ, CTTN, CUL1, CUTA, CUX1, CX3CR1, CXCL1, CXCL16, CXCL2, CXCL8, CXXC5, CYB5R3, CYFIP2, CYP1B1, CYP4F22, CYRIA, CYSLTR1, DAB2, DAD1, DAP, DAP3, DAPK1, DAPP1, DCAF12, DCAF7, DDX17, DDX21, DDX5, DDX60, DDX60L, DEDD2, DENND5A, DMTN, DMXL2, DNAJA1, DNAJC10, DNAJC13, DNAJC4, DOK2, DPEP2, DPP7, DPYSL2, DR1, DRAM2, DRAP1, DTX3L, DUSP2, DUSP22, DUSP5, DUT, DYNLL1, DYNLRB1, DYNLT1, DYSF, EAF1, ECHDC1, EDF1, EEF1A1, EEF1B2, EEF2, EGR1, EGR2, EGR3, EHD4, EID1, EIF1B, EIF2A, EIF2AK1, EIF2AK2, EIF2S3, EIF3D, EIF3E, EIF3F, EIF3H, EIF3K, EIF3M, EIF4A2, EIF4B, EIF4E3, EIF4EBP1, EIF4EBP2, ELK3, ELMO2, ELOVL5, EMB, EMC3, EMD, EMP1, ENDOD1, ENTPD1, EPB41, EPB41L3, EPSTI1, ERAP1, ERAP2, ERBIN, EREG, ERGIC1, ERGIC3, ERP29, ESAM, ESD, EVI2A, EVL, F13A1, F5, FAM107B, FAM110A, FAM111A, FAM20A, FAU, FAXDC2, FBL, FBXL5, FBXO7, FCGR1A, FCGR2C, FCGR3A, FCGR3B, FCGRT, FERMT3, FGD2, FGFR1OP2, FGL2, FKBP5, FKBP8, FLI1, FMNL2, FNIP2, FOSB, FOSL1, FOSL2, FOXO3, FPR1, FPR2, FRAT2, FURIN, FXR1, FXYD5, G0S2, GABARAPL1, GABARAPL2, GADD45B, GAPT, GAS2L1, GASK1B, GATAD1, GBP1, GBP4, GBP5, GCA, GCH1, GDI2, GIMAP1, GIMAP4, GIMAP7, GIMAP8, GLIPR1, GLRX, GM2A, GMPR, GNA13, GNAS, GNAZ, GNG11, GNG2, GNGT2, GOLGA7, GP1BA, GP6, GPBAR1, GPR183, GPR65, GPSM3, GPX1, GPX4, GRAP2, GRK2, GRK3, GRSF1, GSPT1, GSR, GSTK1, GSTP1, GTF2A2, GUCY1B1, GYPC, H1-0, H2AC6, H3C10, HACD4, HADHA, HBA1, HBA2, HBB, HBD, HBEGF, HBM, HCK, HCST, HDAC9, HEG1, HELZ2, HERC5, HERPUD1, HES4, HEXIM1, HIF1A, HIGD2A, HIPK3, HLA-DMA, HLA-DMB, HLA-DPA1, HLA-DPB1, HLA-DQA1, HLA-DQB1, HLA-DRA, HLA-DRB1, HLA-DRB5, HLA-F, HLX, HMGA1, HMGB1, HMGB2, HMGN3, HMOX1, HNMT, HNRNPA0, HNRNPA1, HNRNPDL, HNRNPH1, HNRNPK, HOOK2, HP, HP1BP3, HPSE, HRH2, HSD17B11, HSP90AB1, HSP90B1, HSPA1A, HSPA5, HSPA8, HSPB1, HVCN1, ICAM3, ID2, IDH1, IDS, IER2, IER3, IER5, IFI16, IFI27, IFI35, IFI44, IFI44L, IFI6, IFIH1, IFIT1, IFIT2, IFIT3, IFITM1, IFITM3, IGBP1, IGSF6, IKBIP, IKZF1, IL13RA1, IL17RA, IL1B, IL1R2, IL1RN, IL2RG, IL6R, ILK, IMP3, INAFM2, INSIG1, IPO7, IQGAP2, IRAG2, IRF2, IRF2BP2, IRF5, IRF7, IRS2, ISG15, ISG20, ITGA2B, ITGA4, ITGAL, ITGAM, ITGB3, ITGB7, ITM2B, ITPRIP, IVNS1ABP, JAK1, JAML, JARID2, JMJD1C, JPT1, JUN, JUP, KCNAB2, KCNE3, KCNK6, KCTD12, KDM1B, KDM6B, KIAA0319L, KIAA1958, KIF2A, KLF10, KLF11, KLF13, KLF2, KLF3, KLHL5, KPNB1, KRAS, KRCC1, KRT10, KTN1, LAMTOR1, LAMTOR4, LAP3, LAT2, LCP2, LDHA, LDHB, LFNG, LGALS2, LGALS3BP, LGALS9, LGALSL, LHFPL2, LILRA1, LILRA5, LILRA6, LILRB1, LILRB2, LILRB4, LIMD2, LIMS1, LMBRD1, LMNA, LMNB1, LMO2, LMO4, LNPEP, LONRF3, LPAR6, LRRC25, LRRK2, LSM3, LSM4, LSM6, LSP1, LST1, LTA4H, LTAP1, LTB, LTBP1, LUC7L3, LY6E, LY86, LYPLA1, LYST, M6PR, MAF1, MAFB, MAP1A, MAP3K3, MAP3K8, MAPK14, MAPK6, MAPKAPK2, MAPRE2, MARCKS, MARCKSL1, MARK2, MAT2B, MAX, MAZ, MBNL1, MBOAT7, MCEMP1, MCTP2, ME2, MEF2C, MEGF9, METRNL, METTL9, MFNG, MFSD1, MGLL, MGST1, MID1IP1, MIDN, MIMS2, MIS18BP1, MKRN1, MLXIP, MMD, MMRN1, MNDA, MOSPD2, MPEG1, MPIG6B, MPO, MPP1, MPP7, MRFAP1, MRPL33, MS4A4A, MS4A6A, MS4A7, MSL1, MSR1, MSRB1, MT2A, MTSS1, MTURN, MX1, MX2, MXD1, MXI1, MYH9, MYL9, MYLK, MYOF, N4BP1, N4BP2L2, NAAA, NAB2, NACA, NADK, NAGK, NAP1L1, NARS1, NBR1, NCF2, NCK2, NCOA1, NCOA4, NCOA7, NCSTN, NDUFB11, NDUFB5, NECAP2, NEURL1, NEXN, NFE2, NFIL3, NFKBID, NFKBIZ, NHERF1, NHSL2, NIBAN1, NIN, NIPSNAP2, NKG7, NKTR, NLRC4, NLRP1, NLRP3, NMI, NOL4L, NONO, NOP53, NPM1, NR4A1, NRGN, NRIP3, NRROS, NSA2, NT5C3A, NUB1, NUCLEOLIN, NUDT3, NUP214, NUP62, NXF1, OAS1, OAS2, OAS3, OASL, OAZ2, OCIAD1, ODC1, OGFRL1, OOEP, ORAI1, ORMDL1, OSBP2, OSBPL8, OST4, OSTC, OSTF1, OTOF, OTUD1, OXA1L, P2RY12, P2RY13, PA2G4, PABPC4, PADI2, PADI4, PAG1, PAK1, PAPSS2, PARK7, PARP14, PARP8, PARP9, PARVG, PATL1, PCBP2, PCF11, PCGF5, PCMT1, PCSK6, PDCD10, PDK4, PDLIM1, PDLIM5, PEA15, PEBP1, PECAM1, PF4, PFKFB3, PGD, PGLS, PGRMC1, PHACTR1, PHB2, PHC2, PHF11, PHF19, PHLDA1, PHTF2, PICALM, PID1, PIK3AP1, PIK3CG, PILRA, PIM1, PIP4K2A, PIP4P2, PITPNM1, PKN1, PLA2G12A, PLA2G7, PLAC8, PLAGL2, PLAUR, PLBD1, PLCB1, PLCB2, PLD3, PLEKHO1, PLK3, PLP2, PLSCR1, PLXNB2, PMAIP1, PML, PNISR, PNKD, PNN, PNPLA2, PNPT1, PNRC1, POLE3, POLR1D, POLR2E, POLR2G, POLR2L, POU2F2, PPARG, PPBP, PPIB, PPIF, PPP1CC, PPP1R9B, PPT1, PPTC7, PRDX3, PRELID1, PRKAR1A, PRKAR2B, PRKCSH, PRKX, PRMT2IP, PROK2, PSMA3, PSMA5, PSMB9, PSME1, PTAFR, PTBP3, PTCRA, PTDSS1, PTEN, PTGER2, PTGER4, PTGES3, PTGS1, PTGS2, PTK2B, PTP4A3, PTPN12, PTPN18, PXN, QPCT, R3HDM4, RAB11A, RAB1B, RAB27A, RAB27B, RAB32, RAB3D, RAB4A, RAB6A, RAB8A, RABGAP1L, RACK1, RAD21, RALB, RAP1A, RAP1B, RAP1GAP2, RAP2B, RASA3, RASGEF1B, RASGRP2, RASGRP4, RASSF1, RASSF2, RASSF3, RASSF4, RASSF5, RBBP4, RBBP8, RBL2, RBM3, RBMX, RBP7, RCBTB2, RCSD1, RDH11, REPIN1, RESF1, RETN, RFLNB, RGCC, RGS10, RGS18, RGS19, RHOB, RHOC, RHOQ, RIGI, RIPK2, RIPOR2, RNASE1, RNASE2, RNASE3, RNASE6, RNASET2, RNF10, RNF11, RNF122, RNF130, RNF166, RNF167, RNF213, RNF44, ROGDI, RPH3A, RPL10, RPL10A, RPL12, RPL13, RPL14, RPL15, RPL18, RPL18A, RPL22, RPL23A, RPL24, RPL26, RPL27, RPL3, RPL36, RPL4, RPL41, RPL5, RPL6, RPL7, RPL7A, RPL8, RPLP0, RPLP1, RPS15, RPS17, RPS2, RPS21, RPS23, RPS25, RPS26, RPS27L, RPS3, RPS3A, RPS4X, RPS5, RPS6KA3, RPS7, RPSA, RRAS, RSAD2, RSL1D1, RSL24D1, RSRP1, RSU1, RTCB, RTN1, RTN3, RTRAF, RUFY1, RUNX3, RXRA, RYBP, S100A12, S100Z, SAMD9, SAMD9L, SAMSN1, SAP30, SARAF, SCAMP2, SCARB2, SCIMP, SCLT1, SCNM1, SCP2, SCPEP1, SCRN1, SDC2, SEC11A, SEC14L1, SECTM1, SELL, SELP, SELPLG, SEMA4A, SENP6, SERP1, SERPINB1, SERPING1, SET, SETBP1, SF3A1, SF3B1, SF3B5, SFMBT2, SGK1, SH2B3, SH2D3C, SH3BGRL, SH3BGRL2, SH3BP2, SH3BP5, SHFL, SHISA5, SIAH2, SIDT2, SIGLEC1, SIGLEC10, SIGLEC14, SIGLEC9, SIRPB2, SKAP2, SLA2, SLAMF7, SLC16A6, SLC24A4, SLC25A37, SLC25A39, SLC25A5, SLC29A1, SLC2A3, SLC2A6, SLC31A2, SLC44A2, SLC4A1, SLC71A2, SLC7A5, SLC7A7, SLC8A1, SLFN5, SMAD2, SMAD3, SMCO4, SMIM14, SMIM3, SMOX, SNAP23, SNCA, SND1, SNN, SNRPD3, SNX1, SNX10, SNX17, SNX18, SNX20, SNX5, SNX9, SOCS3, SOD1, SOD2, SORL1, SOS2, SP100, SP110, SPARC, SPATS2L, SPG21, SPINT2, SPN, SPTLC2, SPTSSA, SQLE, SQSTM1, SRP72, SRP9, SRSF11, SRSF5, SSB, SSR1, SSR2, SSR3, SSR4, ST3GAL5, STAB1, STAC3, STARD4, STAT1, STAT2, STAT6, STK38, STK4, STMP1, STOM, STT3B, STX7, STXBP2, STXBP3, SULF2, SULT1A1, SVIP, SYNGR2, TAF15, TAGLN, TAGLN2, TAL1, TALDO1, TAOK1, TAP1, TAP2, TAX1BP1, TCF7L2, TENT5C, TES, TEX14, TFAM, TFEC, TGFB1, TGFBI, TGOLN2, THBD, THBS1, TIA1, TIMP1, TIPE2, TKT, TLE3, TLK1, TLN1, TMA7, TMBIM1, TMEM123, TMEM14C, TMEM154, TMEM158, TMEM167B, TMEM170B, TMEM176B, TMEM179B, TMEM205, TMPO, TMT1A, TMTC1, TNF, TNFAIP2, TNFRSF12A, TNFRSF1B, TNFSF10, TNFSF12, TNFSF13B, TNFSF8, TOLLIP, TOMM20, TOR1B, TPCN1, TPM1, TPM4, TPR, TPST2, TRAF3IP3, TRAM1, TRAPPC1, TREM1, TREML1, TRIM14, TRIM22, TRIM25, TRIM27, TRIM28, TRIM44, TRIM58, TRIR, TRMT6, TSC22D1, TSC22D4, TSNAX, TSPAN14, TSPAN33, TSPO, TTC3, TTC7B, TTYH3, TUBA4A, TUBB, TUBB1, TUBB6, TUT7, TXNIP, TYMP, UBA52, UBB, UBE2D1, UBE2L6, UBE2R2, UBL3, UBL5, UBP1, UBXN11, UBXN6, ULK2, UNC119, UQCRB, USP48, UTRN, VAMP5, VASP, VCL, VHL, VNN2, VPS13C, VPS35, VSIR, WAC, WARS1, WBP2, WDR74, WDR82, WDR83OS, WIPF1, WSB1, XAF1, XBP1, XPO1, XRCC5, YBX3, YPEL3, YWHAG, YWHAH, YY1, ZBED11, ZBTB43, ZC3H7A, ZC3HAV1, ZDHHC7, ZFP36L2, ZNF106, ZNF185, ZNF385A, ZNF467, ZNF652, ZNF703, ZNF706

Column: mmc4.xlsx-Fig5A_B-Marker_genes_for_Cohort_1_neutrophil_clusters; mmc4.xlsx-Fig5A_B-Unnamed_7
Genes (1620): A1BG, AAK1, ABCA13, ABHD17A, ABLIM1, ABRACL, ABTB1, ACAA2, ACP1, ACSL1, ADA2, ADAM8, ADAP2, ADGRE5, ADH5, ADI1, ADISSP, ADM, ADSS2, ADTRP, AFG3L2, AGPAT3, AHNAK, AHR, AIF1, AIG1, AIMP1, AIP, AKAP13, AKIRIN2, AKR1A1, AKR7A2, ALKBH7, ALPL, ANAPC11, ANAPC16, ANAPC5, ANKRD11, ANKRD12, ANKRD28, ANLN, ANP32A, ANP32B, ANP32E, ANTKMT, ANXA1, ANXA2, ANXA3, ANXA5, ANXA6, AP1S1, AP1S2, AP2M1, AP2S1, AP3M2, APBB1IP, APLP2, APOBEC3A, APOBEC3C, APOL6, APP, APPL1, APRT, AQP9, AREG, ARF6, ARG1, ARGLU1, ARHGAP26, ARID5B, ARIH2, ARL14EP, ARL4A, ARL4C, ARL6IP1, ARL6IP4, ARL6IP5, ARLN, ARMH1, ARPC1B, ARPC5L, ARRB2, ASAH1, ASAP1, ASGR1, ASGR2, ASPM, ASXL1, ATAD2, ATF4, ATF6B, ATF7IP2, ATG16L2, ATM, ATOX1, ATP1A1, ATP1B3, ATP2A3, ATP2B1, ATP5F1A, ATP5F1B, ATP5F1C, ATP5F1D, ATP5IF1, ATP5MC1, ATP5MC2, ATP5MC3, ATP5ME, ATP5MF, ATP5MG, ATP5MK, ATP5PB, ATP5PD, ATP5PF, ATP5PO, ATP6V0E1, ATP6V1F, ATP8A1, ATP8B4, ATRAID, ATXN10, ATXN7L3B, AURKB, AZU1, B4GALT5, BACH1, BANF1, BASP1, BAX, BCL11B, BCL2, BCL2A1, BCL7C, BDP1, BEX2, BHLHE40, BID, BIN1, BIRC3, BIRC5, BLVRA, BLVRB, BOD1L1, BOLA3, BPI, BRCA2, BRI3, BRK1, BTF3, BTG1, BTG2, C11orf58, C12orf57, C12orf75, C16orf54, C19orf53, C1QBP, C21orf58, C5AR1, CACYBP, CALM1, CALM3, CALR, CAMK4, CAMP, CAMTA1, CANX, CAPG, CAPN2, CAPNS1, CARD16, CASP1, CASP4, CASP8, CAST, CAT, CBR1, CBX3, CCDC107, CCDC12, CCDC124, CCDC167, CCDC66, CCDC69, CCDC88A, CCDC88C, CCL5, CCNA2, CCND2, CCND3, CCNI, CCNL1, CCNY, CCR7, CCSER2, CCT2, CCT3, CCT4, CCT5, CCT6A, CCT7, CCT8, CD14, CD163, CD164, CD177, CD2, CD24, CD247, CD27, CD28, CD300E, CD36, CD37, CD3D, CD3E, CD3G, CD4, CD44, CD46, CD47, CD48, CD52, CD53, CD55, CD59, CD6, CD63, CD68, CD69, CD7, CD74, CD81, CD84, CD86, CD8B, CD96, CD99, CDA, CDC14A, CDC37, CDC40, CDC42EP3, CDC42SE1, CDKN1A, CDKN3, CDV3, CEACAM1, CEACAM6, CEACAM8, CEBPB, CEBPD, CEMIP2, CENPE, CENPF, CENPU, CENPW, CEP85L, CES1, CFAP97, CFD, CHCHD10, CHCHD2, CHD6, CHI3L1, CHIT1, CHMP2A, CHMP4A, CIAO2B, CIB1, CIRBP, CIRSR, CITED2, CKAP2, CKAP4, CKLF, CKS1B, CKS2, CLC, CLDND1, CLEC2B, CLEC2D, CLEC4E, CLEC7A, CLIC1, CLNS1A, CLPP, CLTA, CLU, CMPK1, CMTM2, CNBP, CNIH1, CNPY2, COMMD6, COMMD7, COMT, COPE, COPS6, COPS9, CORO1B, COTL1, COX14, COX19, COX20, COX4I1, COX5A, COX6C, COX7A2, COX7A2L, COX7C, COX8A, COXFA4, CPD, CPNE3, CPPED1, CPVL, CR1, CREB5, CREBRF, CRIP1, CRISP3, CRTAP, CRTC3, CSDE1, CSF2RB, CSF3R, CSNK2A2, CSRNP1, CST3, CST7, CSTA, CSTB, CTNNA1, CTSA, CTSB, CTSD, CTSG, CTSH, CTSL, CTSS, CTSW, CTSZ, CUL5, CUTA, CWC15, CWC25, CXCL1, CXCL16, CXCL2, CXCL8, CXCR1, CXCR2, CXCR4, CXXC5, CYBB, CYC1, CYCS, CYLD, CYP1B1, CYP4F3, CYTIP, DAD1, DAP3, DAZAP1, DBI, DCTN3, DDHD1, DDIT3, DDIT4, DDOST, DDRGK1, DDT, DDX18, DDX21, DDX24, DDX27, DDX3X, DDX46, DDX5, DEFA1, DEFA1B, DEFA3, DEFA4, DEK, DHFR, DHPS, DHX36, DHX9, DIAPH1, DNAJA1, DNAJC15, DNAJC2, DNAJC21, DNAJC7, DNAJC8, DNM1L, DNMT1, DNPH1, DNTTIP2, DOCK10, DOK2, DPP7, DPYSL2, DSTN, DUSP1, DUSP2, DUSP6, DUT, DYNC1H1, DYNLL1, EAF1, ECE1, ECH1, ECHDC1, ECHS1, EDF1, EEF1A1, EEF1B2, EEF1D, EEF2, EFHD2, EGR1, EGR3, EHD4, EID1, EIF1AX, EIF2A, EIF2AK1, EIF2S2, EIF2S3, EIF3A, EIF3B, EIF3D, EIF3E, EIF3F, EIF3G, EIF3H, EIF3I, EIF3K, EIF3L, EIF3M, EIF4A1, EIF4A2, EIF4B, EIF4E2, EIF4H, EIF5, EIF5A, EIF5B, EIF6, ELANE, ELF1, ELK3, ELK4, EMB, EMC10, EMC4, EMILIN2, EMP1, EMP3, ENO1, EPC1, ERAP2, ERCC1, EREG, ERGIC1, ERH, ERP29, ESD, ETFB, ETHE1, ETS1, ETS2, EVI2A, EVI2B, EVL, EXOSC6, EZR, F13A1, FABP5, FAM107B, FAM111A, FAM133B, FAM174C, FAM204A, FAM20A, FAM89B, FBL, FBP1, FBXO32, FBXO5, FBXO9, FCGR1A, FCGR2A, FCGR3A, FCGR3B, FCGRT, FCMR, FCN1, FDPS, FDX1, FFAR2, FGL2, FIBP, FIS1, FKBP2, FKBP3, FKBP8, FLNA, FLOT1, FNBP1, FNBP4, FNIP1, FOS, FOSB, FOSL2, FOXO3, FOXP1, FPR1, FPR2, FRAT2, FRG1, FTH1, FUNDC2, FUS, FUT4, FXYD5, FYN, G0S2, G3BP1, GABARAPL1, GABARAPL2, GADD45A, GADD45B, GADD45GIP1, GASK1B, GBP1, GBP2, GBP5, GCC2, GHITM, GIMAP1, GIMAP7, GK, GLIPR1, GLIPR2, GLRX5, GLUD1, GLUL, GM2A, GNA15, GNAS, GNB4, GNLY, GOLGA4, GON4L, GPATCH8, GPI, GPR183, GPRIN3, GPSM3, GPX4, GRK2, GRSF1, GSN, GSPT1, GSTK1, GSTO1, GSTP1, GTF2A2, GTF3A, GTF3C6, GTPBP4, GTSE1, GUK1, GYPC, GZMH, GZMM, H1-10, H1-2, H1-3, H1-4, H1-5, H2AC16, H2AC20, H2AC6, H2AJ, H2AZ1, H2AZ2, H3C2, H4C3, HADHA, HADHB, HBA2, HBEGF, HCAR2, HCAR3, HCFC1R1, HCK, HCST, HDAC1, HDGF, HELLS, HERC5, HIGD2A, HINT1, HK1, HLA-DMA, HLA-DMB, HLA-DPA1, HLA-DPB1, HLA-DQB1, HLA-DRA, HLA-DRB1, HLA-DRB5, HLA-E, HLA-F, HMGB1, HMGB2, HMGB3, HMGN1, HMGN2, HMGN3, HMOX1, HNMT, HNRNPA0, HNRNPA1, HNRNPA2B1, HNRNPA3, HNRNPAB, HNRNPD, HNRNPDL, HNRNPH1, HNRNPH3, HNRNPM, HNRNPR, HNRNPU, HP, HP1BP3, HSD17B10, HSD17B11, HSP90AA1, HSP90AB1, HSP90B1, HSPA5, HSPA8, HSPB1, HSPD1, HSPE1, IAH1, ICAM1, ICAM3, ID2, IDH2, IDS, IER2, IFI16, IFI27L2, IFI30, IFI44L, IFI6, IFIT1, IFIT2, IFIT3, IFITM1, IFITM3, IFNGR1, IFNGR2, IFRD1, IGBP1, IGFBP7, IGSF6, IKBKE, IKZF1, IKZF3, IL10RA, IL1R2, IL1RN, IL27RA, IL32, IL6ST, IL7R, ILF3, IMP3, INHBA, INPP4B, INTS10, IQGAP2, IRF1, IRF2, IRF2BP2, ISG15, ISG20, ITGA4, ITGA6, ITGAE, ITGAX, ITGB1, ITGB2, ITGB7, ITK, ITM2A, ITM2B, ITPA, JAML, JMJD1C, JMY, JPT1, JTB, JUN, JUNB, JUND, KCNJ15, KCTD12, KDELR1, KDM6B, KIF11, KIF2A, KLF10, KLF11, KLF13, KLF2, KLF3, KLF4, KLF6, KLF9, KLRB1, KMT2A, KNL1, KPNA2, KRT10, KRTCAP2, KTN1, LAMTOR1, LAPTM5, LAT, LBH, LCK, LCN2, LCP2, LDHA, LDHB, LEF1, LEPROTL1, LGALS1, LGALS2, LGALS3, LILRA2, LILRA5, LILRB1, LILRB3, LILRB4, LIMD2, LITAF, LMAN1, LMAN2, LMNA, LNPEP, LPIN1, LRG1, LRP1, LRP10, LRRK2, LSM3, LSM4, LSM5, LSM7, LSP1, LTA4H, LTB, LTF, LUC7L3, LY6E, LY86, LY96, LYAR, LYN, LYZ, M6PR, MACF1, MAD2L1, MAF, MAFB, MAFF, MAL, MALT1, MAP1LC3B, MAP4, MAPKAPK3, MARCKS, MBD2, MBNL1, MBOAT7, MBP, MBTPS1, MCL1, MCM4, MCM7, MCUB, MDFIC, MDH1, MDH2, MDM4, MEAF6, MED10, MEF2C, MESD, METAP2, METRNL, METTL26, MGAM, MGST1, MGST3, MICOS10, MICOS13, MIDN, MIF, MIS18BP1, MKI67, MLLT3, MME, MMP25, MMP8, MMP9, MMS22L, MOB3A, MORF4L1, MPEG1, MPG, MPHOSPH8, MPHOSPH9, MPO, MPRIP, MRFAP1, MRPL11, MRPL14, MRPL21, MRPL23, MRPL33, MRPL34, MRPL4, MRPL40, MRPL41, MRPL43, MRPL51, MRPL52, MRPL54, MRPL57, MRPL9, MRPS12, MRPS15, MRPS16, MRPS21, MRPS23, MRPS34, MRPS35, MRPS5, MRPS7, MS4A3, MS4A6A, MS4A7, MSI2, MSRB1, MT-CO1, MT-CYB, MT-ND2, MT-ND3, MT-ND4, MT-ND4L, MT-ND5, MT-ND6, MT2A, MTCH1, MTDH, MTSS1, MX1, MX2, MXD1, MXD4, MYADM, MYC, MYCBP2, MYDGF, MYO1G, MZT2A, MZT2B, NAA20, NAA38, NAAA, NABP1, NACA, NAMPT, NAP1L1, NAP1L4, NARS1, NASP, NBDY, NCBP2, NCBP2AS2, NCF2, NCF4, NCK2, NCOR2, NDFIP1, NDUFA10, NDUFA11, NDUFA12, NDUFA13, NDUFA3, NDUFA5, NDUFA6, NDUFAB1, NDUFAF2, NDUFAF8, NDUFB10, NDUFB11, NDUFB2, NDUFB4, NDUFB5, NDUFB7, NDUFB8, NDUFB9, NDUFC2, NDUFS5, NDUFS6, NDUFS7, NDUFS8, NDUFV2, NECAP2, NENF, NFKBIA, NHP2, NIBAN1, NIBAN2, NIFK, NINJ1, NKG7, NKTR, NLRP3, NME3, NOLC1, NONO, NOP10, NOP53, NOP58, NOSIP, NPC2, NPM1, NRBF2, NRGN, NRIP1, NSA2, NSD3, NSMCE1, NSMCE3, NSUN5, NT5C, NUCB2, NUCKS1, NUCLEOLIN, NUDC, NUDT1, NUMB, NUP214, NUSAP1, NUTF2, NXT1, OCIAD2, ODF2L, OLA1, OLFM4, OLR1, OPTN, ORM1, ORMDL1, OSBPL8, OSM, OST4, OSTC, OTUD1, OXA1L, OXNAD1, P4HB, PA2G4, PABPC1, PABPC4, PADI4, PARK7, PARP1, PARP14, PASK, PAXX, PCBP1, PCBP2, PCGF5, PCLAF, PCM1, PCNA, PCNP, PCOLCE2, PCSK7, PDCD5, PDIA3, PDIA6, PDS5B, PDZD8, PEBP1, PELI1, PEPD, PFDN1, PFDN2, PFDN5, PGAM1, PGLS, PGLYRP1, PGS1, PHACTR1, PHB1, PHB2, PHC2, PHLDA1, PHPT1, PHTF2, PIK3IP1, PIK3R1, PILRA, PIN1, PIP4K2A, PITHD1, PKM, PLAAT3, PLAAT4, PLAC8, PLAUR, PLBD1, PLCG2, PLD3, PLEK, PLEKHO1, PLIN2, PLK3, PLXDC2, PMF1, PNISR, PNKD, PNN, PNPLA8, PNRC1, POLE4, POLR1D, POLR1F, POLR2E, POLR2I, POLR2L, POLR3GL, POU2F2, PPA1, PPDPF, PPHLN1, PPIA, PPIB, PPM1G, PPP1CC, PPP1R10, PPP1R14B, PPP1R15A, PPP1R7, PPP2R5C, PQBP1, PRDM1, PRDX1, PRDX2, PRDX5, PRDX6, PRELID1, PREX1, PRKAG2, PRKCA, PRKCSH, PRKDC, PRKX, PRMT1, PRMT2, PRNP, PROK2, PRP4K, PRR11, PRRC2C, PRTN3, PSAP, PSIP1, PSMA1, PSMA2, PSMA3, PSMA5, PSMA7, PSMB1, PSMB2, PSMB4, PSMB6, PSMB7, PSMB8, PSMB9, PSMC5, PSMD7, PSMD8, PSME1, PSME2, PSMG2, PTAFR, PTBP1, PTEN, PTGER2, PTGES3, PTGS2, PTMA, PTP4A2, PTPN1, PTPN2, PTPRC, PTPRE, PTRHD1, PTTG1, PTX3, PYCARD, PYGL, PYURF, QPCT, RAB11FIP1, RAB13, RAB31, RAB32, RAB5IF, RABL6, RACK1, RAD21, RAD23A, RALB, RAN, RANBP1, RAP1A, RAP2B, RASGRP1, RASSF2, RASSF3, RASSF4, RBBP4, RBIS, RBM25, RBM3, RBM39, RBM43, RBM47, RBMX, RBP7, RCAN3, REL, RESF1, RETN, REX1BD, REXO2, RFC1, RFLNB, RGCC, RGS10, RGS19, RGS2, RHOH, RHOU, RIF1, RILPL2, RIOK3, RIPOR2, RIT1, RNASE2, RNASE3, RNASE6, RNASEH2C, RNASET2, RNF125, RNF13, RNF149, RNF213, RNF7, RNH1, RNMT, ROMO1, RORA, RPA3, RPAIN, RPL10, RPL10A, RPL11, RPL12, RPL13, RPL13A, RPL14, RPL15, RPL17, RPL18, RPL18A, RPL19, RPL21, RPL22, RPL22L1, RPL23, RPL23A, RPL24, RPL26, RPL27, RPL27A, RPL29, RPL3, RPL30, RPL31, RPL32, RPL34, RPL35, RPL35A, RPL36, RPL36A, RPL36AL, RPL37, RPL37A, RPL38, RPL39, RPL4, RPL5, RPL6, RPL7, RPL7A, RPL7L1, RPL8, RPL9, RPLP0, RPLP1, RPLP2, RPN2, RPS10, RPS11, RPS12, RPS13, RPS14, RPS15, RPS15A, RPS16, RPS17, RPS18, RPS19, RPS2, RPS20, RPS21, RPS23, RPS24, RPS25, RPS26, RPS27, RPS27A, RPS27L, RPS28, RPS29, RPS3, RPS3A, RPS4X, RPS4Y1, RPS5, RPS6, RPS7, RPS8, RPS9, RPSA, RRAS, RRM2, RRP7A, RSAD2, RSL1D1, RSL24D1, RTRAF, RUNX3, RWDD1, S100A10, S100A12, SAMHD1, SAP18, SARAF, SAT1, SAT2, SATB1, SBDS, SCAND1, SCP2, SDCBP, SDF4, SEC11A, SEC14L1, SEC31A, SEC61B, SEC61G, SECTM1, SELENOH, SELENOS, SELENOW, SELL, SELPLG, SEM1, SERBP1, SERINC5, SERP1, SERPINA1, SERPINB1, SERPINB10, SESN3, SET, SF3B5, SFPQ, SFSWAP, SGK1, SH3BGRL, SH3GLB1, SHCBP1, SHISA5, SHKBP1, SHTN1, SIGIRR, SINHCAF, SIVA1, SKAP1, SKP1, SLC11A1, SLC16A7, SLC25A3, SLC25A37, SLC25A5, SLC25A6, SLC2A3, SLC38A1, SLC3A2, SLC44A1, SLC4A7, SLC6A6, SLC75A1, SLC7A7, SLFN12L, SLIRP, SLPI, SMAP2, SMARCB1, SMC2, SMC4, SMCHD1, SMDT1, SMIM10L1, SNF8, SNRPA1, SNRPB, SNRPB2, SNRPC, SNRPD1, SNRPD2, SNRPD3, SNRPE, SNRPF, SNRPG, SNRPN, SNU13, SNX17, SNX2, SOD1, SOD2, SORL1, SP110, SPAG9, SPCS1, SPCS2, SPCS3, SPI1, SPN, SPOCK2, SPTAN1, SREK1, SRI, SRM, SRP14, SRP19, SRP72, SRRM1, SRRM2, SRSF10, SRSF11, SRSF2, SRSF3, SRSF7, SRSF9, SSB, SSBP1, SSBP4, SSH2, SSNA1, SSR2, SSR3, SSR4, SSRP1, ST13, STAB1, STAT1, STEAP4, STING1, STK17B, STK4, STMN1, STOM, STOML2, STT3B, STUB1, STX11, SUB1, SUMF2, SUMO2, SUMO3, SUPT16H, SUZ12, SVIP, SYK, SYNCRIP, SYNE1, SYNE2, SYNE3, TAF15, TAGAP, TAGLN2, TAP1, TAPBP, TBCA, TBCB, TC2N, TCEA1, TCERG1, TCF25, TCF7, TCN1, TDP2, TENT5A, TESC, TFF3, TGFBI, THAP12, THBS1, THOC2, THOC7, THRAP3, THUMPD1, TIAM1, TIMM13, TIMP1, TIMP2, TLE3, TLE5, TLR2, TM9SF3, TMED10, TMED4, TMED9, TMEM123, TMEM147, TMEM14B, TMEM14C, TMEM154, TMEM167A, TMEM176A, TMEM176B, TMEM219, TMEM230, TMEM238, TMEM243, TMEM256, TMEM258, TMEM50A, TMEM87A, TMPO, TNFAIP2, TNFRSF10C, TNFRSF1B, TNFSF10, TNFSF12, TNFSF13B, TOB1, TOMM20, TOMM22, TOMM5, TOMM7, TOP2A, TPGS1, TPI1, TPM4, TPP1, TPX2, TRA2B, TRADD, TRAF3IP3, TRAM1, TRAPPC1, TRAPPC2L, TRAT1, TREM1, TRIB1, TRIB2, TRIM22, TRIM44, TRIR, TRMT10C, TRMT6, TSC22D3, TSHZ2, TSPYL2, TTC3, TTC39C, TUBA1A, TUBA1B, TUBA1C, TUBB, TUBGCP2, TUFM, TUT7, TWF2, TXN, TXN2, TXNIP, TXNL4A, TYMP, TYMS, U2SURP, UBA2, UBA52, UBALD2, UBB, UBC, UBE2B, UBE2C, UBE2D2, UBE2D3, UBE2G2, UBE2I, UBE2L3, UBE2L6, UBE2N, UBE2R2, UBXN1, UCP2, UFC1, UFM1, UGCG, UPF3A, UPP1, UQCR10, UQCRB, UQCRFS1, UQCRH, UQCRQ, URI1, USP1, USP10, USP15, USP3, USP46, UTRN, UXT, VAMP5, VAMP8, VAPA, VASP, VAT1, VCAN, VDAC1, VDAC2, VDAC3, VMA21, VMP1, VNN2, VPS51, VRK1, VSIR, VSTM1, VTI1B, WAS, WASF2, WDR33, WDR43, WHAMM, XAF1, XBP1, XPO6, XRCC6, XRN2, YBX1, YBX3, YPEL3, YPEL5, YTHDF2, YWHAE, YWHAH, YWHAQ, ZC3H15, ZCCHC8, ZDHHC18, ZDHHC20, ZEB2, ZFP36, ZFP36L1, ZFP36L2, ZFR, ZNF207, ZNF326, ZNF331, ZNF385A, ZNF451, ZNF511, ZNF644, ZNF706, ZNF721
